Paper: PMC12858948
Gene lists read by software from the paper's tables and supplementary files (Rummagene). Names were converted to human gene symbols, whatever the organism studied; row order is not kept.

Column: 41467_2025_67945_MOESM1_ESM.pdf-7-Gene_names
Genes (41): PPP6C, BAG5, SCYL1, DCDC1, SORBS3, ASTN2, SCAI, CAMKK2, TMEM161B, SLC30A9, ACVR1B, PLA2R1, ZNF165, FAM120A, SPRY2, PRSS16, CELF2, DCC, KDM3A, CHD6, HLA-B, ZSCAN9, ZDHHC21, TRMT61A, CABP1, PCDHA1, CDH22, ZCCHC7, RPS6KL1, BTN3A2, RABEPK, ELAVL2, MANEA, ZDHHC5, MED19, BMERB1, CKB, ABT1, TMEM67, PCDHA5, CACNA1E

Column: 41467_2025_67945_MOESM1_ESM.pdf-8-ARHGEF25
Genes (43): SERPING1, LIN28B, PCDH9, PSEN2, GRM8, LTBP3, PTPRS, KYNU, KIF15, IK, CTTNBP2, NICN1, TRAF3, ATP1A3, SEMA6D, BAZ2B, FCF1, HSPA1A, TCF4, H4C13, ZNF184, RTN1, PSORS1C2, HMGN4, MYRF, EXT1, RHOBTB1, PHF2, VPS41, BTN2A1, RFTN2, AP3B1, ACTL8, KIAA1143, EPHB2, TAL1, TRMT10C, ZNF638, ANKK1, MICB, MIER1, CNTN5, EP300

Column: 41467_2025_67945_MOESM4_ESM.xlsx-Figure_6a-Figure_6a
Genes (88): AP3B1, PCDH9, SLC30A9, SCYL1, RABEPK, ABT1, ARHGEF25, ZNF184, CDH22, METTL9, ZNF165, EPHB2, RPS6KL1, HMGN4, VPS41, TRAF3, EXT1, TCF4, DCDC1, GRM8, PRSS16, PCDHA1, TRMT10C, FCF1, PHF2, TMEM67, KDM3A, MICB, SERPING1, KIF15, ACTL8, H4C13, DCC, BTN2A1, FAM120A, ZNF638, LTBP3, SPRY2, SORBS3, KIAA1143, ANKK1, RHOBTB1, PSEN2, CKB, DENND1B, MARK3, TRMT61A, MED19, KYNU, CAMKK2, ASTN2, CHD6, ELAVL2, RFTN2, ZSCAN9, ATP1A3, NICN1, PSORS1C2, BAG5, CELF2, MYRF, PPP6C, BAZ2B, POGZ, ZCCHC7, MIER1, RTN1, HLA-B, CABP1, ZDHHC5, CTTNBP2, CNTN5, ZDHHC21, TMEM161B, EP300, ACVR1B, PLA2R1, BTN3A2, SEMA6D, SCAI, BMERB1, PCDHA5, TAL1, IK, MANEA, LIN28B, CACNA1E, MEF2C
